Paper: PMC5840524
Gene lists read by software from the paper's tables and supplementary files (Rummagene). Names were converted to human gene symbols, whatever the organism studied; row order is not kept.

Column: fphar-09-00165.nxml--Gene
Caption: Table **4**  The protein targets information of 58 active constituents of XHSGDCKHMGCRMMP9SOD2TBXAS1ESR2HIF1αMMP2PROCRTLR4CA3FGFR1LPCAT1SOD1VEGFACA1FDPSKDRPAHALOX5G6PDHCKS1PR1
Genes (21): AHCY, BCL2, CA2, CASP3, CBS, EPOR, ESR1, F2, FGG, GSTA1, HMOX1, IL2, IL6, MAPK1, MAPK10, MAPK14, NOS2, NOS3, PCK1, PKLR, PTGS2

Column: fphar-09-00165.nxml--Gene_1
Caption: Table **4**  The protein targets information of 58 active constituents of XHSGDCKHMGCRMMP9SOD2TBXAS1ESR2HIF1αMMP2PROCRTLR4CA3FGFR1LPCAT1SOD1VEGFACA1FDPSKDRPAHALOX5G6PDHCKS1PR1
Genes (22): ALOX5, CA1, CA3, DCK, ESR2, FDPS, FGFR1, G6PD, HCK, HMGCR, KDR, LPCAT1, MMP2, MMP9, PAH, PROCR, S1PR1, SOD1, SOD2, TBXAS1, TLR4, VEGFA
